Paper: PMC9822106 (part 47 of 178)
Source: Rummagene, which extracts columns of genes from supplementary tables. Genes are given as human symbols even where the study used another organism, and not in the table's order.

Column: pcbi.1010761.s009.xlsx-Endo_GEMs-V5277
Genes (22): PYROXD2, ZDHHC1, ZNF682, SPIB, ZCCHC18, TMEM154, NAF1, KRT13, PIGR, IL3RA, CATSPER1, SLC31A2, CSF1R, FMO4, ALOX5AP, PPIL2, SPIN4, HOXB3, ZNF222, CCNB1, WBP1, CHML

Column: pcbi.1010761.s009.xlsx-Endo_GEMs-V5278
Genes (22): WDFY4, SNX10, WIPF3, KRT86, KCNJ2, XCL1, HBA2, ZFP90, DHX58, TRIM21, C5AR1, ACRBP, SRGN, ZRANB1, SLC16A4, ANPEP, RNF14, ARAP2, LAMB3, TEP1, TMEM168, TPM2

Column: pcbi.1010761.s009.xlsx-Endo_GEMs-V5279
Genes (26): ST3GAL5, GPM6B, USP53, MXRA8, TAS2R4, GPAT3, MS4A6A, COL1A1, MTMR10, S100A11, SPRR1B, TMEM62, MYOM2, PTPRS, PAFAH2, LST1, NTRK1, TMEM143, ZNF287, ITGB8, BASP1, UCHL1, MCM9, ALKBH6, ADAP1, ZNF682

Column: pcbi.1010761.s009.xlsx-Endo_GEMs-V5280
Genes (20): NEMP2, CEBPD, CEP295, GCHFR, CRABP2, CCDC191, PLCH2, CCR4, COMP, PRDM1, COL5A2, CCL13, CSTB, FMOD, USP35, TMED8, ZBTB49, PHTF2, MAN2A2, HCK

Column: pcbi.1010761.s009.xlsx-Endo_GEMs-V5281
Genes (19): CRYAB, SMYD4, NXPH4, SPRR2E, UBASH3B, USP9Y, CMTR1, LILRB3, ZC2HC1C, SOD2, CD79B, KYNU, LYZ, SLC38A12, ZNF468, FGF4, ANXA3, RAMP1, ZBTB2

Column: pcbi.1010761.s009.xlsx-Endo_GEMs-V5282
Genes (22): TSPAN13, PCOLCE, C1QA, STAMBPL1, TNFSF13B, C19orf47, ID2, LTA, P2RX7, GJA4, RASD1, MEI1, GAB2, CRISPLD2, BCL6, AGK, PLK1, LHPP, RNF135, LRG1, TMEM273, BEX5

Column: pcbi.1010761.s009.xlsx-Endo_GEMs-V5283
Genes (24): PRSS57, MSMP, KIF20B, TLR5, AKAP12, NBPF19, STAT4, CCR7, EDRF1, BCDIN3D, APOBEC3H, ZNF783, RBKS, PIGG, FGF4, ACSL6, VIPR2, RTKN2, KRT18, STMN3, TPRN, PTTG1, COMP, SLC25A53

Column: pcbi.1010761.s009.xlsx-Endo_GEMs-V5284
Genes (23): TANGO2, CA9, TFR2, SMAD7, CAPN3, OASL, TOP2A, H4C8, DENND2D, FCER1A, KMT5C, CCR5, TNFRSF10D, TNFSF12, LAMB3, GZMH, CPPED1, MFAP4, ZNF10, GPRIN3, TMEM100, NUSAP1, PM20D2

Column: pcbi.1010761.s009.xlsx-Endo_GEMs-V5285
Genes (26): LIPT2, RBP1, EPCAM, NRROS, GPA33, GPC3, KYAT1, ARID3B, TWIST2, GALNT6, IRAG2, XCL1, METTL18, ZEB2, INAFM2, CP, LYG2, H2AZ1, ABCC1, CYBB, PROB1, MAP3K10, ZNF419, HSPA6, PAGE2, ZNF564

Column: pcbi.1010761.s009.xlsx-Endo_GEMs-V5286
Genes (25): CDH11, CH25H, RNASE7, CDC42EP4, JCHAIN, NEU3, FGD4, LTF, TNFRSF9, BTBD9, PTX3, KLRC4, PDE6G, UNC13D, CD40, SIDT2, ZNF606, PKIG, IQCN, PPM1L, SLC23A2, AMIGO2, ERCC6, RPS27, ETFBKMT

Column: pcbi.1010761.s009.xlsx-Endo_GEMs-V5287
Genes (25): SERPINB7, APOBEC3F, TMPRSS11B, IL2RB, IL24, PBX4, IRAK3, CYP1B1, NEO1, PGBD4, ZNF671, ENPP2, ZNF559, SLC35E2B, RSAD2, ZNF641, GPRASP1, ACKR4, MATK, CHI3L1, ZNF48, SAA2, TRIM21, MMP3, MAGIX

Column: pcbi.1010761.s009.xlsx-Endo_GEMs-V5288
Genes (24): INPP5F, RGCC, DZIP3, ARMCX4, RPA1, RNF144B, SLC18A2, SARM1, WIPF3, LILRA5, WDR59, ZNF329, RNASE6, ADGRE2, PLBD1, CENPF, SLC24A4, H2AC8, PTGR3, CDKN1C, TMEM176B, KIF20B, MPZ, KIR3DL1

Column: pcbi.1010761.s009.xlsx-Endo_GEMs-V5289
Genes (24): WIPF3, PTN, ZNF414, MFAP4, MR1, PBX4, POLD4, SMKR1, ZNF671, LIMS2, CLDN3, ZNF700, IFI30, IL2RA, SLC38A7, NCOR2, ZFP62, SLC25A45, TCAF2, COXFA4L2, ZNF75D, SERPINB3, GTPBP10, ACP6

Column: pcbi.1010761.s009.xlsx-Endo_GEMs-V5290
Genes (26): LAMA3, BCAS3, SPRR2A, CDKN2A, DENND4C, MCAM, BATF, PASK, RUNX1, APOM, TIAM1, MEPCE, F3, ANGPT2, TCP11L2, ZNF512, ATG9B, ODAPH, VCAN, NUAK1, GSAP, PARP16, CNTNAP3B, DIABLO, IL10, ZNG1B

Column: pcbi.1010761.s009.xlsx-Endo_GEMs-V5291
Genes (23): BANK1, TNFAIP6, NFE2, CEACAM1, KCNQ1, CES1, HNMT, DTX3, SNX22, PLEKHN1, MAP1A, NBPF10, ATP8A1, TIPE2, PIF1, ASB7, CD38, BCO2, KIZ, PMS1, C1R, FRS3, CPVL

Column: pcbi.1010761.s009.xlsx-Endo_GEMs-V5292
Genes (20): HENMT1, DGKQ, DERL3, WHRN, CEP126, ARMCX5, TSC1, ACP6, RASGEF1B, DNAH1, KLRC1, KLHL18, ASS1, MYOM2, ZBTB18, ARHGAP25, MAL, ZNF557, ICOS, GJB2

Column: pcbi.1010761.s009.xlsx-Endo_GEMs-V5293
Genes (23): PMS1, ZNF525, IL1RN, STAG3, CCNYL1, SPIN4, FUT7, SLC16A6, SENP1, SLFN11, KCTD7, SENP3, PPP1R3F, NBPF11, LIMS2, PERP, SNIP1, ZNF257, EME2, ABCA4, GCNT4, GOLGA7B, PDCD1

Column: pcbi.1010761.s009.xlsx-Endo_GEMs-V5294
Genes (21): ZNF80, NRGN, IKZF2, CALML5, ZNF606, ARHGAP19, HYPK, H4C16, SLC30A4, MAP1A, ABCD1, RIPOR2, COL9A3, SFR1, FAS, ZNF2, MIEF1, SAMSN1, ASPM, FABP4, TMTC1

Column: pcbi.1010761.s009.xlsx-Endo_GEMs-V5295
Genes (20): TRIM21, LILRB2, NAIP, TMCO6, NCOA1, ALDOC, GRHL1, TMEM40, ZNF227, DRC12, LCN2, NAP1L3, CEBPB, SERPINB5, HK3, GSTP1, F3, VWF, KYAT1, ATAD2B

Column: pcbi.1010761.s009.xlsx-Endo_GEMs-V5296
Genes (23): ZNF552, LY6K, COXFA4L3, ACTG2, PPBP, POU2F2, MMD, CSF2, SEMA7A, TRAF1, SETD1B, GM2A, SERPINB3, STK36, CMTM2, LRP2BP, ARHGAP11B, FCSK, GAB2, ZBTB4, PATZ1, C6orf132, AGR2

Column: pcbi.1010761.s009.xlsx-Endo_GEMs-V5297
Genes (23): SLAMF6, LGALS7B, FCGR2B, VPS9D1, TMTC1, CPNE5, GLT1D1, DEGS2, CFB, GPR55, TTC16, SERPING1, TMEM273, PTCH1, CHN2, ST3GAL6, ZNF587B, KRT6A, PDE3B, PHLDB3, CCL3, SUGCT, IL1R1

Column: pcbi.1010761.s009.xlsx-Endo_GEMs-V5298
Genes (22): ICOS, FZD3, TPCN2, BCDIN3D, BICDL1, TYROBP, UCN, ESM1, RRAS2, EMB, MSR1, GAPDH, AKAP7, CCNB2, DES, SLN, LRRC8B, LAIR2, PITPNM2, SEZ6, ZNF624, FASLG

Column: pcbi.1010761.s009.xlsx-Endo_GEMs-V5299
Genes (22): KLK8, SLC25A38, NUSAP1, MROH8, PDGFRA, TXNDC16, PIF1, NDST2, ID2, SLC9A8, ZBTB40, ZC3H6, ZNF703, RMDN2, IL1RN, PIGB, TET3, DTX3, RAB11FIP4, MCRIP2, LRCOL1, FGFBP3

Column: pcbi.1010761.s009.xlsx-Endo_GEMs-V5300
Genes (25): CAPN3, ZNF792, TRMO, ZNF518B, LPAR2, RNASEL, KRT7, COL6A3, SLC9B1, GNA13, PAQR8, CAMK1, AMPD3, FAS, CHI3L1, RNF125, LRRC2, SOCS1, FMOD, AK5, UTY, POU2F2, MAP3K5, CDC14A, NEK5

Column: pcbi.1010761.s009.xlsx-Endo_GEMs-V5301
Genes (22): CCNB2, ZDHHC7, C12orf42, CD300E, DBF4B, C1orf174, TMEM229B, CCL19, AGER, ANXA3, ZNF182, MANBA, TRIM58, MTERF2, PRH1, ERN1, CCND1, ZNF251, KLK5, DLG4, SPRR2E, ADHFE1

Column: pcbi.1010761.s009.xlsx-Endo_GEMs-V5302
Genes (21): LY75, CPM, ITGB2, RPL7, CD4, ACACB, STARD4, CNFN, CNNM2, ABCB4, INKA2, NOD2, ZNF764, PARP8, SAA2, SEMA7A, SPRR2F, TMC5, HOXB2, LY6G5C, CDKN1C

Column: pcbi.1010761.s009.xlsx-Endo_GEMs-V5303
Genes (21): LINS1, KRT17, SENP3, PMCH, PRSS8, PPIF, PRDM15, TAF6L, ZNF665, EHF, SLFN13, DFFB, SARM1, MEGF9, FCRLB, LRRC2, OLFML2A, FAM221A, PPM1L, PLAC9, CYP24A1

Column: pcbi.1010761.s009.xlsx-Endo_GEMs-V5304
Genes (25): GEM, PTPRJ, KCNK5, MS4A7, CBX7, PYHIN1, GMIP, TNFAIP3, KCTD13, BCLAF3, STAMBPL1, FGD4, DPP4, SCN9A, UBXN2B, CHRNE, LRRC8B, IFIT1, WHRN, DDIT3, ZNF646, MS4A6A, SEMA6A, GRAP2, TRIM66

Column: pcbi.1010761.s009.xlsx-Endo_GEMs-V5305
Genes (24): ACP5, NRP1, PSCA, CD244, SHISAL2A, CP, COLEC12, DPT, HERC6, CCSAP, STX11, GREM1, CLDN15, UPK1B, PLVAP, CLDN10, TIMD4, NDE1, TEPSIN, SMOX, DUOX1, SSX2IP, CCDC144A, CATSPER1

Column: pcbi.1010761.s009.xlsx-Endo_GEMs-V5306
Genes (27): SLFN12L, GGA3, ZNF529, NIBAN3, TMOD1, AQP1, MCOLN2, VILL, TREM1, TRAT1, CEBPA, ATP1B1, HEATR3, PKHD1L1, HSPB8, ANKAR, FBLN5, NUSAP1, CYP2R1, DHFR2, NR5A2, ZNF200, RELT, IL24, TBC1D31, ADCY7, SIGLEC7

Column: pcbi.1010761.s009.xlsx-Endo_GEMs-V5307
Genes (23): CDH11, RND1, PCDH1, NTRK1, INPP4B, C3, MS4A4A, QTMAN, CKAP2, ZNF275, APCDD1, CIMIP2B, SLA2, ISG15, ZNF799, ACTG2, FIG4, CCL28, ZNF484, FUT8, TMPRSS11E, CLEC4G, EPCIP

Column: pcbi.1010761.s009.xlsx-Endo_GEMs-V5308
Genes (25): GNG8, BPIFB1, SAMD10, MMP11, PIP4P2, ZNF628, PPP1R3D, CDKN2C, MT1M, POC5, F8A3, NELL2, TREM1, SLC2A11, CYP3A5, SOCS5, PDK1, POLR3A, PTGER4, SELP, ZAP70, TESPA1, GIGYF1, LRP3, SSX2IP

Column: pcbi.1010761.s009.xlsx-Endo_GEMs-V5309
Genes (22): CLDN10, CD52, LY9, ZNF776, IL36G, CACNA2D4, MMGT1, BRICD5, PAXIP1, BATF, LOXL1, PTGER4, PLA2G2A, NACA2, FOXK2, FANCB, MZB1, ZNF736, CCDC7, ISLR, LYRM1, TNIK

Column: pcbi.1010761.s009.xlsx-Endo_GEMs-V5310
Genes (25): GAPDH, ABCA2, INAFM2, PMCH, ADCK1, RNF144B, KCNE3, NOTCH3, ARHGEF26, H1-4, TNNC2, MAP3K5, VAV3, GPRC5A, PPM1K, PRDM15, DEGS2, KLHL15, APOBEC3F, KIR2DL4, ELL2, TP53INP2, CRKL, KCTD21, YPEL4

Column: pcbi.1010761.s009.xlsx-Endo_GEMs-V5311
Genes (21): ZNF253, EEIG1, PARP8, KRT86, MAPK8IP3, BLK, ZSCAN26, AMPD3, CXCR5, MAN1C1, GZMM, NFAM1, PCLAF, RAB37, SEC31B, FTH1, CLEC12A, ADGRE2, ZNF546, FOS, CENPV

Column: pcbi.1010761.s009.xlsx-Endo_GEMs-V5312
Genes (24): CCL7, SGSM1, KRT17, PERP, HFE, TLR1, KIF5C, GNG8, CCDC136, TMTC1, H2AC20, GCNT4, OTUD7A, MTMR11, PRH1, DBF4, TPCN2, MATN2, RGS1, FRAT1, MYO15B, ZIK1, MIOS, MYCL

Column: pcbi.1010761.s009.xlsx-Endo_GEMs-V5313
Genes (26): PTTG1, ZNF304, MRPL38, WNT5A, PLTP, TMEM191C, PLB1, QPCT, KRT81, LRRC8B, SMAD7, ZBTB24, OLIG1, SPI1, KLRF1, GGT1, RIC3, LCAT, TNFRSF10A, GTPBP10, RPUSD2, CD4, FBXW8, STX11, AKNA, CDC14A

Column: pcbi.1010761.s009.xlsx-Endo_GEMs-V5314
Genes (23): BTLA, NUDT17, PRKACB, DOCK10, LPCAT2, CAAP1, PDE6G, ATP7A, GOLGA8A, DYSF, ADGRE1, PLEKHB1, KCNMB3, BCOR, SNX30, PTGDR, SDC1, SPON2, LAG3, HOXB3, TMEM135, ARK2C, AP1G2

Column: pcbi.1010761.s009.xlsx-Endo_GEMs-V5315
Genes (27): MTMR1, PRKCA, G0S2, ACTR3B, ZNF671, SCML4, ABHD15, CPA5, TNFRSF1B, SORL1, KLF11, SLX1A, CAPG, IGF2, INPP5A, RHOV, SEMA3B, KRT19, OPRL1, CSGALNACT2, NLRP12, STK26, TOP3A, KCNMA1, SERPINB5, ME2, HDAC4

Column: pcbi.1010761.s009.xlsx-Endo_GEMs-V5316
Genes (25): SDR42E2, WBP1, RARRES1, ZNF25, ATG9B, TNNT1, PXK, SPON2, ALOX5, EDN1, HCK, SCN9A, INTS8, MAFB, INO80B, THBS2, LGALS3BP, DOP1B, STRADA, ZNF611, MTMR10, GNGT2, APOBEC3A, NR4A3, RAMP3

Column: pcbi.1010761.s009.xlsx-Endo_GEMs-V5317
Genes (23): KLHL20, SLC16A11, MPHOSPH9, CDCA7, TMEM86B, PHACTR1, ZNF14, LRRC69, MVB12B, SECTM1, KCNQ1, PCDH9, RAMP1, MUC4, PTER, TNFSF14, COL5A3, TRAF1, NAALADL1, EPCIP, PTPRS, FASTKD5, SCML4

Column: pcbi.1010761.s009.xlsx-Endo_GEMs-V5318
Genes (20): USP21, CRKL, ADGRF1, DNAJC27, GATA3, SDC1, PTX3, THBS4, SLC18A2, ZBTB40, TENT4A, C1QTNF3, ETFBKMT, VPREB3, PROB1, TSPAN1, PRR7, PRRX1, S1PR3, GALK2

Column: pcbi.1010761.s009.xlsx-Endo_GEMs-V5319
Genes (25): NAP1L2, ZNF382, CMTM4, SIRPB2, SLC24A4, ENGASE, SP140, GMIP, KLHL27, ZNF284, TIFA, HIP1R, SORL1, SCEL, ZNF682, ABHD15, SETDB1, EMB, KRT13, DHRS3, IL10RA, IRAG1, OLFM2, PDGFA, CD33

Column: pcbi.1010761.s009.xlsx-Endo_GEMs-V5320
Genes (25): TNNI2, TTC32, HEATR1, PIK3CG, MT1M, TTC39B, KRT23, TNFRSF11B, PPM1N, LILRA1, SOX9, ZNF107, ADTRP, IGF2, CCDC3, TNFSF10, MCM3AP, SRGAP3, TBC1D19, NEMP2, LAT2, ERMAP, PFN2, PDCD1, MAOB

Column: pcbi.1010761.s009.xlsx-Endo_GEMs-V5321
Genes (26): CD36, MYO7A, DAPP1, CHN2, PLXDC2, TFPI2, EBLN2, NRP1, FCER1G, C10orf95, LRP1, HARBI1, LYZ, SUPT3H, ZBTB49, COL1A2, KRT23, CPVL, STAP1, ESM1, SEMA6A, TNF, MAL2, ABCA7, TPRG1, TMEM106A

Column: pcbi.1010761.s009.xlsx-Endo_GEMs-V5322
Genes (25): SNN, GJB2, RRM2, XCL2, MX1, SLC16A4, SLC16A13, ESM1, TIGD7, TAB3, RTKN2, RCOR1, POLD4, ABCA1, AHNAK2, SCIMP, HDAC4, TNFSF14, CEP57, PID1, RBM47, ZC3H12D, RNASE1, CARD11, RNF122

Column: pcbi.1010761.s009.xlsx-Endo_GEMs-V5323
Genes (23): CCN5, HSD11B1, PLEKHH2, TAGAP, NLRP1, ZNF799, CCL20, ZBTB32, NFE2L3, SMIM1, CKAP2, GPR137B, IGF2, FBLN2, FUCA1, LAMA4, GPM6B, EBI3, DSG3, RNASE6, PROK2, APOA1, C3AR1

Column: pcbi.1010761.s009.xlsx-Endo_GEMs-V5324
Genes (24): EMB, CDKN2C, EPB41L3, RLN2, PPP6R3, PYGO2, SLC39A8, MARCO, HGF, IGSF22, AHNAK2, ADAP1, GNA15, ZNF333, TPPP3, ELF4, ZNF785, MEGF9, TENT4A, CCL5, HOMER1, FAM167B, UGDH, FOXO4

Column: pcbi.1010761.s009.xlsx-Endo_GEMs-V5325
Genes (23): JAKMIP2, SLX4, PCSK5, MID1IP1, LAMB3, NUDT17, ZNF263, IL11, TAGLN, STAC3, POU5F2, MGST1, TBXAS1, S100P, DGAT2, AIF1, IL4I1, LRIG1, SETBP1, IL2RB, ZNF582, ADAM12, KIZ

Column: pcbi.1010761.s009.xlsx-Endo_GEMs-V5326
Genes (22): PELI2, IL17A, CCL7, SLC22A15, CPM, CEMIP, TOP3A, TAS2R4, KCNE3, CST3, CHCHD6, ADM, TRIM66, SP140, SERPINB5, NPIPB4, NEXN, POLL, RASA4, ZNF816, EDEM1, ZNF773

Column: pcbi.1010761.s009.xlsx-Endo_GEMs-V5327
Genes (26): CD300C, FKRP, SLPI, ESR2, PDGFRB, ATP6V1E2, NBPF12, SLC2A11, R3HDM1, IL17A, CSF2, GPHRB, HPGD, ATXN7L1, SULF1, HSPBAP1, TPPP3, PSAP, OSGEPL1, TBC1D31, C1QTNF3, GRAMD1B, HDAC10, KIF5C, DEPDC5, KDM7A

Column: pcbi.1010761.s009.xlsx-Endo_GEMs-V5328
Genes (25): CCDC3, GOLGA8Q, BCDIN3D, DSC3, CPNE5, FGL2, TRPV2, TMSB15B, TRAK2, MEOX1, ERMAP, PHLPP2, UNC13D, TEP1, ZNF316, TRMT10B, ADAMTS1, CAPN12, GRAP2, PAQR6, PROK2, XYLT1, IL21R, NELL2, PTPRS

Column: pcbi.1010761.s009.xlsx-Endo_GEMs-V5329
Genes (24): SERP2, NHLRC4, S100A9, AKNA, TBCCD1, TIRAP, SAMSN1, SLC16A6, COQ10A, NUDT7, ZNF785, SLC17A5, ARL17B, PLAGL2, CSF2, ZNF557, PTN, ADRB2, DSG3, IRAK2, S1PR3, PLBD1, PDE3B, MPP1

Column: pcbi.1010761.s009.xlsx-Endo_GEMs-V5330
Genes (25): GEM, KRT75, TSGA10, RFESD, DNAJC27, PLXNC1, TNIK, TUBA1C, ZNF646, ZNF275, ADAMTS6, TDO2, ZNF628, ABCD2, H3C10, MUC4, TMEM176B, VNN2, YJEFN3, PLEKHN1, GDPGP1, ZDHHC1, CWC22, RUNX1T1, CDCA7

Column: pcbi.1010761.s009.xlsx-Endo_GEMs-V5331
Genes (24): PARP8, AGAP9, VAMP1, TNNC2, MS4A1, HAGHL, RPUSD2, CENPL, SPRR2E, SLC35E2B, CFB, FZD10, GCNT4, IKZF3, PF4, PAXIP1, PPP1R3E, TNFRSF10A, CENPM, FBLN5, IFITM10, TDP1, SYNGAP1, GAPT

Column: pcbi.1010761.s009.xlsx-Endo_GEMs-V5332
Genes (27): TRANK1, KIFC2, ZNF844, C5orf22, TCEANC, ZNF510, H2AC25, TPM1, GIMAP5, PLBD1, KMT5C, TNNI2, FAM3D, SPRR2D, P4HTM, COL5A1, TANGO6, BCL6, ATP6V1E2, COL12A1, CAPN15, CFD, ZNF225, ZBTB16, MCM9, RCAN1, GPX2

Column: pcbi.1010761.s009.xlsx-Endo_GEMs-V5333
Genes (22): ACP6, GPC3, ECHDC2, IQCN, TAMALIN, KAT2B, INTS6L, GCNT1, GPD1L, NBPF20, PSAP, TAF1A, PEX6, STEAP1, INPP4B, DEPP1, FAM184A, SELE, ZNF461, PTHLH, NOSTRIN, TIMD4

Column: pcbi.1010761.s009.xlsx-Endo_GEMs-V5334
Genes (22): TVP23C, BICC1, GALNT6, LTC4S, C3, TNFSF15, ZNF445, DGCR6, UTY, TMEM71, CD83, STK39, VCAM1, ZNF675, TTC21A, PRKACB, NUDT17, ZFP82, RCAN1, TGFBR1, ZNF600, TMEM176A

Column: pcbi.1010761.s009.xlsx-Endo_GEMs-V5335
Genes (25): H3C10, FBXO44, AMPD2, USP38, KIR2DL3, TTC21A, ZNF230, SZT2, FEZ1, DUSP16, FUT4, RCN3, PLAUR, FPR2, TMEM40, AHCYL2, POU5F2, TNFSF10, PGAP1, PPP1R3F, LGALS7, GFI1, SLC6A16, TOP2A, RPA4

Column: pcbi.1010761.s009.xlsx-Endo_GEMs-V5336
Genes (22): SEMA3C, PCDH1, EREG, TUBB2B, SLC23A2, CGAS, SUSD1, CD79B, LPL, MAN2B1, MYOM2, ST3GAL5, C5orf63, PFKFB3, ATP10A, TMEM156, AP3S2, RASA4, SLC16A6, BEND7, ZHX2, TRIQK

Column: pcbi.1010761.s009.xlsx-Endo_GEMs-V5337
Genes (25): CXCL6, ZKSCAN2, LILRB2, COL12A1, YY2, PLK1, MXRA8, RTN1, USF1, CLDN3, CSF1R, CPAMD8, MYBL1, MRC1, SEMA4F, DIPK2A, CBFA2T3, ADAMTS2, NBEAL2, PTPRS, STS, EIF5A2, LRP1, TNXB, TRIM23

Column: pcbi.1010761.s009.xlsx-Endo_GEMs-V5338
Genes (23): HSP90AA1, ZNF841, NPW, KCNN4, GNA15, HELLS, SLX4, PTPN22, SEMA4A, ZNF573, DUSP16, CD86, MMRN2, JAM2, CDADC1, PGBD2, ARMC7, RAP1GAP2, KDM1B, KRT7, TNIK, JAZF1, PDLIM4

Column: pcbi.1010761.s009.xlsx-Endo_GEMs-V5339
Genes (23): CAPRIN2, SLC25A40, PDE6B, DKK1, MINDY1, ADRB2, F3, FLVCR2, CIDEB, PDCD1, TNFAIP6, HIGD1B, DYNLT2, SLC60A2, TTC9, LILRB2, CD2, CD96, KRT5, NKG7, PSAP, MMP25, AIF1

Column: pcbi.1010761.s009.xlsx-Endo_GEMs-V5340
Genes (26): ABCB7, SDR16C5, ITPRIPL1, CD14, PRRT3, TENT4A, AGAP9, GZMK, ESR2, CCR6, P2RY11, GAB1, BPGM, SPEF2, CCDC184, MAP1LC3B2, ALPL, VSTM1, DENND6B, TAGLN, WDFY4, TPD52, CD96, DOCK11, ARK2C, MPP7

Column: pcbi.1010761.s009.xlsx-Endo_GEMs-V5341
Genes (24): CA2, PPBP, CD7, IL2RB, AGR2, PRR5L, CMTM2, GRAP2, TTL, GPRIN3, FNDC1, MCM9, FTL, SLC25A42, NFKBIB, RAMP1, VCAM1, ZNF559, MYBL2, PSD4, PIP, CAPN15, KCNQ1, RASSF6

Column: pcbi.1010761.s009.xlsx-Endo_GEMs-V5342
Genes (27): USP6, STARD4, NEK4, COL6A2, LIMA1, PTGS2, ATP6V1E2, GMPR, CD79B, RBM47, AURKB, DBT, PTAFR, AFF3, MUC16, OASL, FAM24B, NCALD, GTF2IRD2, COL8A1, NUP210, INKA2, UVSSA, KLHL17, SDR42E2, SPRR2D, PLXNA3

Column: pcbi.1010761.s009.xlsx-Endo_GEMs-V5343
Genes (23): ADGRL4, CXCL8, FTL, IGF2, TTC9, SPRR2E, ECHDC2, RAB11FIP2, IL17RB, CCDC184, KRT80, DDHD1, RNF135, MAPDA, CSF3, RBL1, ABAT, PLAG1, CEP126, PGAP1, ENPEP, HECTD4, PRRT2

Column: pcbi.1010761.s009.xlsx-Endo_GEMs-V5344
Genes (23): MCF2L2, GATA3, SCPEP1, AGR3, KRT4, INHBA, EZH1, TTC33, ZNF813, GPR183, LPAR2, ZMAT1, BEND7, SMIM1, PHKA2, TSPAN1, FCGR1A, TMPRSS11B, ZNF821, CFH, OTULINL, FUT4, NTRK1

Column: pcbi.1010761.s009.xlsx-Endo_GEMs-V5345
Genes (21): RASGEF1B, TP53INP1, GALNT6, LYPD2, CACNB1, JAKMIP1, GATD3, NBPF10, KCNJ2, RCOR1, FBXW8, SPINT2, ZNF699, AMPD3, S100A9, MSMB, TGFA, LTC4S, ITPK1, DUS2, KANSL1L

Column: pcbi.1010761.s009.xlsx-Endo_GEMs-V5346
Genes (25): JMY, KREMEN2, DAPL1, CD36, TRIB3, C2orf69, ABCB10, SPON1, PLVAP, ERCC6L2, GZMB, KRT7, CSF2, NFE2L3, PLCL1, IL7R, TNFRSF8, JDP2, CX3CR1, LY75, ZNF329, ZNF484, OLFML3, ADAM28, RETREG1

Column: pcbi.1010761.s009.xlsx-Endo_GEMs-V5347
Genes (24): GSE1, TPSB2, CSTB, ZBTB48, AGR2, PF4, BICC1, ERMAP, ZNF554, LRRC14, OSGEPL1, GZMK, SECTM1, FIZ1, RRM2B, GPR65, JAZF1, FANCA, CLMN, VSIG4, PCLAF, HSPA1A, SH2D2A, STC1

Column: pcbi.1010761.s009.xlsx-Endo_GEMs-V5348
Genes (20): SCIMP, ZNF615, FOLR3, LMNB1, ATP2A3, ZFYVE28, S100A9, CEACAM4, IFITM10, MESP1, NTNG2, LAMC2, RTKN2, DGAT2, ZFP62, ADGRL2, FCGR2A, SOX2, PITX1, KIF21B

Column: pcbi.1010761.s009.xlsx-Endo_GEMs-V5349
Genes (21): C9orf72, SNAI1, GPR160, PTGIR, CD86, NRROS, TF, STX11, ADAM28, PRKCQ, ZNF439, ITPRIPL1, MACIR, GTPBP10, ASS1, PHLPP2, KRT13, MX2, TIGD7, CD83, OGFRL1

Column: pcbi.1010761.s009.xlsx-Endo_GEMs-V5350
Genes (24): RCSD1, FIG4, KCTD18, ZNF665, S100A8, EMB, BICC1, ZNF525, ZFYVE28, NPIPB15, CRABP2, AGAP4, CD1E, RABL2B, SIMC1, CD8A, SLC9A6, MCM9, TMEM176A, NOXA1, RASGEF1B, MT1F, BATF, SAMTOR

Column: pcbi.1010761.s009.xlsx-Endo_GEMs-V5351
Genes (23): CLEC4C, MMP3, S100A11, MAN2B1, GNG2, MYL1, TMEM40, HAS2, AMPD3, NOTCH2, SORD, GBP3, PBX4, KRT7, REC8, DOK3, CEACAM21, FAXDC2, GTF2H2C, CDH11, PER1, KLRD1, DEPP1

Column: pcbi.1010761.s009.xlsx-Endo_GEMs-V5352
Genes (23): ZFP90, FAM3D, ADAMTS1, PMAIP1, WDR27, SPON1, RASGRP1, ITGB4, ASB1, SH2D2A, AKR1B10, CD40LG, KCNG1, HBA1, ZNF786, LGALS3, INKA2, PDGFD, S1PR3, PSCA, LTB4R, GTF2H2C, LIPE

Column: pcbi.1010761.s009.xlsx-Endo_GEMs-V5353
Genes (25): FOXP4, ZNF792, CCL5, TMEM131L, CLK2, MLC1, HSPA1L, IKZF3, HEATR5B, SAMD10, PRICKLE4, TMT1A, TYW1B, POLD4, DSC3, CXCL14, SLC6A16, NCOA2, ZNF646, KRT6C, SMIM1, MAGIX, KCNE4, FGR, IRF4

Column: pcbi.1010761.s009.xlsx-Endo_GEMs-V5354
Genes (26): TNFSF14, USP21, ZSCAN25, VPS13D, SORL1, COL5A1, CCDC144A, ARMC2, PITX1, HOPX, ANXA3, JDP2, C3AR1, MMS22L, POLL, MKI67, SPRR2A, NACA2, TYROBP, CD69, PARP15, NCR3, ECHDC2, KCNE1, PRKCD, SIRPB2

Column: pcbi.1010761.s009.xlsx-Endo_GEMs-V5355
Genes (22): MEOX1, DBF4B, CALML3, RSAD2, CCDC136, RAB11FIP1, ITGA4, EID3, ZMYM5, PDE9A, MMP13, MROH8, STEAP4, PDZD4, ZNF566, ZNF420, INSL3, SULT1A3, CEBPB, REC8, TM7SF2, F13A1

Column: pcbi.1010761.s009.xlsx-Endo_GEMs-V5356
Genes (21): CEMIP, ZNF808, BIRC5, NLRP3, DAPK1, HSD17B7, TRAPPC14, NAP1L3, NUAK1, ATP8A1, ITK, CD1E, TMPRSS11D, ZNF765, CDYL2, IL6, ESR2, ZNF41, KLHL21, PMAIP1, CARD11

Column: pcbi.1010761.s009.xlsx-Endo_GEMs-V5357
Genes (25): COL15A1, ZNF382, EREG, G2E3, GPR18, ITGB4, TGFB3, AIF1, BCL9L, ZNF783, PRR7, SAA2, TCFL5, SNAPC4, PMCH, BEX5, CLDN7, CMTM2, RETREG1, EEIG1, ACSL1, LILRB2, KCTD21, TPD52, CEACAM1

Column: pcbi.1010761.s009.xlsx-Endo_GEMs-V5358
Genes (27): ZNF829, TTC16, ITPRIPL1, CD68, UPK1B, ESM1, RBBP5, TASL, APLN, PRRX1, ADGRE2, LAMA3, PTPRJ, SLC38A12, SLN, HK2, ZNF347, CCRL2, SPP1, ZNF10, NEK8, HSP90AA1, MBD6, CEP192, ZNF799, UBE2C, HOXB4

Column: pcbi.1010761.s009.xlsx-Endo_GEMs-V5359
Genes (22): MICB, ADAP1, FBXO48, RAB27B, CD79B, SDR16C5, RUNX1T1, TMIGD2, ZC3H12A, PPP1R14A, CACNA1A, HGF, AGTPBP1, ZNF726, TMEM170B, CCN1, EPCAM, P2RY8, SSBP2, TNF, ATE1, TTPAL

Column: pcbi.1010761.s009.xlsx-Endo_GEMs-V5360
Genes (23): ALOX5, GPR162, TMSB15B, MKI67, KCTD7, RND1, AGL, GALNT7, FBLN2, CXCR6, ZNF563, ZNF564, TP53I11, AMPD3, CA13, TESC, ITGB2, CD180, FEZ1, ARL17B, SPOPL, HIC2, NAP1L2

Column: pcbi.1010761.s009.xlsx-Endo_GEMs-V5361
Genes (24): SPIB, AKNA, CYSLTR2, FICD, RPS3A, KDM2B, KLF8, SERPINB4, WDFY4, PPP1R14A, SAMSN1, NUSAP1, SIRPB2, SLC30A4, E2F5, ARSA, CHML, RCN3, NDE1, ZC3H10, ZNF700, SMIM22, SLC46A3, RFX2

Column: pcbi.1010761.s009.xlsx-Endo_GEMs-V5362
Genes (22): APOBEC3G, PLA2G2A, LSM14B, ZBTB2, FCER1G, OASL, CKB, CLCA2, HAUS3, CHI3L2, DHFR2, SLC16A6, ASPM, CXCL3, RPUSD2, KLK10, SPMIP8, DUOX1, CTSV, CCL3, TMEM176B, DOT1L

Column: pcbi.1010761.s009.xlsx-Endo_GEMs-V5363
Genes (25): TLR1, PDGFRB, EPB42, EPHX2, SPINT1, ZNF317, LOXL1, TET2, DENND2D, CIMIP2B, SNTB1, PCOLCE, KCNQ1, MMP9, NOL9, ATP7A, PLXNA3, TSPAN2, TMPRSS11E, PLA2G6, SLN, ZDHHC2, TRANK1, TRAT1, MS4A2

Column: pcbi.1010761.s009.xlsx-Endo_GEMs-V5364
Genes (25): TIAM1, H2BC15, LYRM9, MSR1, COL1A2, ATP8B2, SEMA4A, DOP1A, NTRK2, KRT5, EAF1, MTMR1, WDSUB1, TPSB2, FRAT2, CD24, SYK, PRCD, GZF1, SDC2, PHLDB3, CFD, RCN3, UTF1, FAM167B

Column: pcbi.1010761.s009.xlsx-Endo_GEMs-V5365
Genes (23): EMCN, SEMA3C, TNFSF8, UBASH3B, RUNX3, C12orf75, SPP1, MPHOSPH9, IFI27, PIK3CG, BCL2, OTUD3, SP140, DLEU7, KLK1, ZBTB7B, DENND2D, STXBP6, GATD3, ZFYVE28, HP, TBKBP1, NKRF

Column: pcbi.1010761.s009.xlsx-Endo_GEMs-V5366
Genes (23): CCNA2, CHCHD6, TNFAIP6, ZBTB7B, S1PR2, FAM78A, GPNMB, ADH7, MSC, MAGEE1, IGFBP5, PDIK1L, ZBTB40, NOXA1, TK1, MASP1, PRKCD, SYT15, DENND1C, LRCOL1, TAS2R4, NLRX1, TMCC3

Column: pcbi.1010761.s009.xlsx-Endo_GEMs-V5367
Genes (24): SLC9A9, PROX1, EPHA4, CCL3, DOP1A, SOCS7, SPINK5, RNF113A, KLK10, SLC2A11, CDKN2C, PKIB, DHX58, MAPK8IP3, CCDC3, DNAJC27, ZNF484, CEBPD, GAS1, CXCL9, RANBP10, EBI3, ACOT4, PRH1

Column: pcbi.1010761.s009.xlsx-Endo_GEMs-V5368
Genes (22): H2BC11, PAEP, LMNB1, MLC1, ENPP4, FAAP100, TRIM46, ZNF296, PTAFR, NACA2, SAA2, MSMB, F3, SLC35E2B, SOWAHD, USF1, RASD1, PLCE1, MNDA, MYO7A, WBP1, LYG2

Column: pcbi.1010761.s009.xlsx-Endo_GEMs-V5369
Genes (24): INSL3, REC8, SGMS2, SCPEP1, KRT15, CDCA7, MAN2B2, BACH2, TLR4, ADCY7, AHCYL2, GCC1, PLAC8, SHISA2, GPR146, RMDN2, THBS2, MIOS, DAPL1, MED26, CTDP1, NBPF20, PHAF1, C3AR1

Column: pcbi.1010761.s009.xlsx-Endo_GEMs-V5370
Genes (25): GGT1, PRRX1, CXCL13, TMEM144, ACBD4, PCED1B, CEMIP, LRRN3, TRIM4, ADGRE1, VNN1, NCF4, OCLN, PCSK5, ZNF75D, CD248, ZNF780B, ZNF287, RHOV, DIABLO, IL21R, HUS1, PRCD, CLDN7, DSC2

Column: pcbi.1010761.s009.xlsx-Endo_GEMs-V5371
Genes (22): TRMO, CMKLR1, OLFML3, KDM5D, POSTN, HSPBAP1, ZNF582, BEX2, CST3, ZNF641, S100A2, RNF43, LRRC2, MIEF1, TM7SF2, GLUL, GPR155, FAM13C, FAM167B, IRGQ, PRF1, ZNF684

Column: pcbi.1010761.s009.xlsx-Endo_GEMs-V5372
Genes (25): HERC5, DYNC2I1, ZNF383, MMRN2, OTUD7A, C11orf21, KRT17, SORT1, PLA2G7, EIF5AL1, SDC2, FCER2, RLN1, CCDC146, TMEM116, NPC2, PROK2, DSG3, RAB9A, UCN, RNASE6, RUNX2, C11orf71, C12orf60, ANKRD44

Column: pcbi.1010761.s009.xlsx-Endo_GEMs-V5373
Genes (23): CCR1, STX11, SUGCT, TC2N, ACKR1, CA2, OLFML2B, LTC4S, ZBTB18, SLC6A6, BASP1, TADA2B, CD6, PPM1N, MINDY1, ATG14, RCAN2, FAM53B, PIEZO2, TNF, ZNF230, FAM13B, CENPF

Column: pcbi.1010761.s009.xlsx-Endo_GEMs-V5374
Genes (21): PTGS2, RRM2, RFFL, FAM110A, HS3ST3B1, MMP11, AKR1C2, LYZ, GPRASP1, SULF1, SCGB3A1, RAB11FIP1, PTCRA, PABPC3, NPC1, MMP7, CEP85L, ATP2A3, LMO7, JAM2, C11orf21

Column: pcbi.1010761.s009.xlsx-Endo_GEMs-V5375
Genes (26): UNC13D, SULT1A3, EIF2AK3, JAZF1, GAB3, SELENOP, PLAGL1, PDP2, SLC2A1, GPR171, NCDN, OCLN, CACNA2D3, ZNF585A, TMEM120B, SIGLEC1, SDC2, DSC2, PMAIP1, HIP1R, RPAP2, RHOQ, ZBTB26, ZNF793, NOSTRIN, LPAR2

Column: pcbi.1010761.s009.xlsx-Endo_GEMs-V5376
Genes (28): MXD1, HSPA6, TGFA, TYMP, PRELP, FEZ1, ZNF410, HBA1, CCNA2, SLC25A20, NINL, PCLAF, ADA2, TMSB15B, TTC21A, SMARCD3, NQO1, MPV17L, FXYD7, ZNF684, YOD1, CEBPB, CCDC7, GDPD5, CLEC5A, SLCO2B1, PLXDC1, FRAT1

Column: pcbi.1010761.s009.xlsx-Endo_GEMs-V5377
Genes (25): NEO1, S100A8, CCL3L3, EREG, ANGPTL4, ZXDA, GPAT3, PRRX1, ABCA7, TCAP, COL5A3, TSC22D2, THRA, PCDH12, C12orf75, ATXN7L2, POLG2, F8A3, SPI1, BCAT1, CXCL3, SENP1, CCL28, RFFL, TTC9

Column: pcbi.1010761.s009.xlsx-Endo_GEMs-V5378
Genes (21): ZNF785, LPAR5, LAMA3, MYL1, CHRNA1, ZNF780B, ZNF227, WDSUB1, MMP9, KRTDAP, TVP23C, RASD1, RNF144B, LGALS7B, DAPP1, SERAC1, CEP78, GLCCI1, MGST1, AHCYL2, AOPEP

Column: pcbi.1010761.s009.xlsx-Endo_GEMs-V5379
Genes (23): CD33, CIPC, MTFP1, TPD52, MX2, FCGR3A, CSF2RA, CRCT1, PTMA, PI3, KCNK12, C19orf38, TRIM66, RNF113A, ALDH2, CHCHD6, PRRT3, C1orf54, TMPRSS11D, JMJD6, ANKRD22, ATXN7L2, PTN

Column: pcbi.1010761.s009.xlsx-Endo_GEMs-V5380
Genes (25): KRT16, STX1A, ID4, ZSCAN16, GPC3, CD300E, CLDN11, USP49, HBA2, STEAP1, GKAP1, KDM3A, EIF3C, RRM2, PDIK1L, ACKR4, ZC3H12D, SLC9A6, IL9R, CASP2, NUDT17, FAIM2, ZKSCAN2, LCE3D, ALOX5

Column: pcbi.1010761.s009.xlsx-Endo_GEMs-V5381
Genes (22): LRRC27, EME2, MKI67, CSF2RA, TRIM58, TSC1, CCL11, LYPD3, NPPC, C2, MIOS, SPAST, HBA1, CPE, GPHRB, CMPK2, PTP4A3, OTUD3, GPC3, SH2B2, TRIM66, CD33

Column: pcbi.1010761.s009.xlsx-Endo_GEMs-V5382
Genes (21): ARHGAP24, TRIM52, SGMS2, CPVL, KIR2DL1, HBEGF, ARMC2, STATH, RETREG1, AP5Z1, STRADA, UPK1B, CDK13, PARD6B, ATP5MGL, ARL11, SEMA4F, JAZF1, NPIPB5, CRCT1, IL32

Column: pcbi.1010761.s009.xlsx-Endo_GEMs-V5383
Genes (21): CAPN3, OSBPL7, CYP24A1, TNIP3, TRIM46, MYL1, TOP2A, UAP1, GAN, TGFBR3L, RNASEL, RSAD2, AGL, CD8B, GMIP, KCNK12, IGFBP3, ZNF329, GLIPR2, ZC2HC1C, RPS3

Column: pcbi.1010761.s009.xlsx-Endo_GEMs-V5384
Genes (23): FAM13C, DPEP2, PELI3, TNC, CSF3, SCX, FBXO32, SAMTOR, SPMIP4, NAP1L5, TRIM35, SPINK2, PABPC1L, CRABP2, LY6D, AP4E1, MOAP1, MX1, FBLN1, DTHD1, IL33R, IFITM10, USP35

Column: pcbi.1010761.s009.xlsx-Endo_GEMs-V5385
Genes (23): SFN, AXL, MPV17L, RCSD1, ASPM, SPINK5, DUSP2, TNFRSF11B, RND1, KRTDAP, DUSP1, ZNF813, CYTH3, FAS, LIN7A, AMTN, TNKS, PLAG1, NUDT17, PAPOLG, STRADA, TMEM154, AURKB

Column: pcbi.1010761.s009.xlsx-Endo_GEMs-V5386
Genes (25): NCOR2, CALML3, DTHD1, STK39, GREM1, ZNF410, SPINT2, SRPX, RBM41, PIK3AP1, RNF157, PYHIN1, PLXDC1, CAPN12, ZNF841, GOLGA8Q, SP140, SMYD4, NBEAL2, CTSO, H2BC21, CXCL11, ZNF385A, ADTRP, NRL

Column: pcbi.1010761.s009.xlsx-Endo_GEMs-V5387
Genes (26): ACP5, GDPD5, CLIC3, APOC1, ZNF107, TPSAB1, SNX30, DKK1, ZFP30, KANSL1L, USP6, SRPX, TMEM62, TYMP, PF4, RCAN2, ERP27, ZNF134, IRAK2, CYP2R1, ZNF573, TLR2, GEM, ARRDC5, MYL2, RBM43

Column: pcbi.1010761.s009.xlsx-Endo_GEMs-V5388
Genes (25): MSMP, DOP1A, TGFBI, ITGB2, PPP1R3E, MSLN, TDO2, TSPAN1, S1PR2, ZNF417, DUSP16, SECTM1, RAPGEF1, CEBPA, MYOM2, PAFAH2, PRIMPOL, MMP1, H2BC15, DUSP28, CTSD, SPON2, COL8A1, LEAP2, CD300E

Column: pcbi.1010761.s009.xlsx-Endo_GEMs-V5389
Genes (19): C1QTNF3, SORD, ZNF589, SERPINF1, TIGD1, FLT1, BCAS4, CATSPER1, NDST2, TBC1D31, CD80, SECTM1, CAMK4, GSR, SZT2, RFX7, GSTA1, FOXO4, TRPM7

Column: pcbi.1010761.s009.xlsx-Endo_GEMs-V5390
Genes (19): ENO3, CD79B, MYBL2, APLNR, MAGEE1, PPTC7, TAS2R14, UBA7, COLEC12, TMPRSS2, VPS13D, IDNK, STAMBPL1, TNFRSF21, FZD10, FBLN1, EPCIP, KDM5D, KLRD1

Column: pcbi.1010761.s009.xlsx-Endo_GEMs-V5391
Genes (20): CNNM3, TMEM143, GOLGA8A, IGFBP6, NRP1, FCGR3A, FHIT, GPR65, IL4I1, ZFP82, HDC, PLAC9, NRROS, RNF122, ENC1, SYNPO2, FKRP, CD300C, ADGRF1, CTSD

Column: pcbi.1010761.s009.xlsx-Endo_GEMs-V5392
Genes (26): HDAC9, PPP2R2B, PITPNM2, ZNF540, RPS6KA5, TSPAN2, MICAL2, ZNF641, ZNF420, LCE3D, FDXACB1, ATXN1, HELQ, WHRN, LRRC37A2, SOX9, SAA1, ATP10A, NPL, CABLES2, PLXDC1, NCAM1, HCAR2, PLEKHB1, KIR2DL3, TRABD2A

Column: pcbi.1010761.s009.xlsx-Endo_GEMs-V5393
Genes (22): GZMH, LETMD1, EBI3, SLPI, FAM78A, ZNF606, MB, BCLAF3, GPRIN3, SLN, IL1B, SMKR1, THAP5, KLHL18, TWIST2, FABP4, SPP1, TP53INP2, MIOS, DOCK10, SHD, ZNF507

Column: pcbi.1010761.s009.xlsx-Endo_GEMs-V5394
Genes (22): CYTH3, BLM, TRAPPC11, FGL2, L1TD1, TMEM170B, IFITM1, FCRL3, BICC1, CTC1, SLC7A5, CSF3R, CRTAM, DHRS3, SSX2IP, HAS1, MAP1A, ZBTB41, F13A1, TLR2, NKD2, SRGAP3

Column: pcbi.1010761.s009.xlsx-Endo_GEMs-V5395
Genes (27): CSAD, LAMA3, ASPN, MACIR, RALGPS2, SERPINI1, SHD, VPS50, RAB37, FAM117B, RRM2, SIGLEC7, SIRPA, USP49, LRRC17, GPRASP1, CLDN4, TFEC, IGLL5, RAPGEF1, SLC25A53, CD3G, TREM2, KIR2DL4, IFIT1, VSIG1, SH2D3A

Column: pcbi.1010761.s009.xlsx-Endo_GEMs-V5396
Genes (24): ETFBKMT, RPS6KA5, TLNRD1, HGF, C1QTNF3, OPRM1, ACKR4, TMEM260, GZMH, ZNF14, PIGA, BACH2, CD74, ZNF75D, PAQR3, SNX22, ZNF324, VIPR2, ACP6, SIK3, HMGCR, PIF1, C2CD3, TDRD7

Column: pcbi.1010761.s009.xlsx-Endo_GEMs-V5397
Genes (24): HAL, DOK3, NLRC3, TPSB2, GCC1, MATN3, ZNF563, ZNF184, ACOT4, MMP10, TGFBI, ENC1, SLC16A11, TESC, SCT, NRROS, SUSD1, MAP3K12, ZNF398, VWF, IGFBP2, COL8A1, CEACAM6, CDAN1

Column: pcbi.1010761.s009.xlsx-Endo_GEMs-V5398
Genes (24): STAT6, F8, DNAH1, APBB3, NRL, IL1B, APBA2, RSAD2, JHY, LY75, PDE6B, KLF5, ABCD1, CEACAM4, SCG5, PCLAF, PLAG1, SRGAP3, CCDC184, ZHX3, UMAD1, NHLRC4, TTC9, MYL2

Column: pcbi.1010761.s009.xlsx-Endo_GEMs-V5399
Genes (20): SGSM1, PLAC8, LLGL2, NMUR1, RUNX3, CABLES2, IDO1, ICOSLG, STEAP2, JUNB, TGM1, ZNF385A, VPS52, ID4, LPAR5, DTX3, GEM, ZNF284, HOMER1, CD80

Column: pcbi.1010761.s009.xlsx-Endo_GEMs-V5400
Genes (25): RGS1, LSR, STK36, SFN, HBA1, RDH10, ZNF787, SSBP2, UTF1, NOTCH2, KLK6, KRT80, RBL1, RPUSD2, KRT14, NBPF11, PLAC8, NOXA1, H4C3, PARD6A, ASS1, LILRA1, PAPPA, ITIH5, MYCL

Column: pcbi.1010761.s009.xlsx-Endo_GEMs-V5401
Genes (27): PYHIN1, LMO7, ZGLP1, MTG1, MZB1, KIF5C, TLR5, ZNF561, ZNF597, CYP1B1, SAMD1, BCL2A1, ISLR, RCSD1, FLT4, RND3, IFI30, CFD, POLD4, PCED1B, PARP8, PLCXD1, NUDT17, FBXL17, DGKD, HAL, TM7SF2

Column: pcbi.1010761.s009.xlsx-Endo_GEMs-V5402
Genes (23): IL10RA, ISG20, ZNF540, ENTPD1, SDR42E2, GPRASP1, C5orf22, SELP, CD209, ODAPH, DDX3Y, GK, CCRL2, SH2D1B, SLC43A1, USP49, CDAN1, BCAS4, FZD3, TAFA2, PROCA1, E2F5, PCSK5
